Paper: PMC4147331
Source: Rummagene, which extracts columns of genes from supplementary tables. Genes are given as human symbols even where the study used another organism, and not in the table's order.

Column: oncotarget-05-4384.nxml--Unnamed_0
Caption: encoding enzymes involved in the regulation of DNA conformation [25-27]. We thus sequenced the **1**  Analysis of the most frequently MDS-associated gene mutations in SKM1-S and SKM1-R cellsTPS3RUNXlNRASKRASTET2ASXLlCBLEZH2IDH1IDH2DNMT3ASF3BlU2AF35SRSF2ZRSR2
Genes (11): CBL, IDH2, U2AF1, SRSF2, EZH2, TET2, DNMT3A, NRAS, ZRSR2, IDH1, KRAS
